Gene lists read by software from the paper's tables and supplementary files (Rummagene). Names were converted to human gene symbols, whatever the organism studied; row order is not kept.

Genes (199): ZNF805, DOCK5, DAZAP2, ATXN1, CACNG7, MEGF9, ANKRD36C, RAB5IF, TMED9, DSG1, PARP1, VDAC3, C1orf226, OGT, SLC4A7, SNCA, PIGH, ACSL4, CA10, NXT2, NR4A3, PAK2, GFM1, ZFX, ANKFY1, IPO11, SUSD6, EIF4EBP2, IGLON5, ATG4C, KLF12, FAM168A, PFN2, NOVA2, STX6, RAD51B, CNPPD1, TCF12, HCN1, ARL8B, COLEC12, AK3, VPS26A, PAN2, P3R3URF-PIK3R3, SMARCD1, POLE4, SATB1, IDS, HPCAL4, MAPKAP1, RSPRY1, FOXN3, ERI2, LRRC8E, RHBDD1, GRIN2A, TRMT13, RAF1, SHANK2, RGS7BP, NDST3, FBXL16, TBC1D12, TGIF2-RAB5IF, IGSF9B, ADGRL2, CNN3, NREP, FPGT, LRRC1, HLA-DOB, WDR47, KBTBD2, SPATA2, CDKN2AIP, UBR5, COMMD7, PIK3CD, RRAS2, HS3ST5, JADE1, DACH1, PLXNA1, ANKRD36B, RSBN1, PTK2, EGFR, SPTY2D1, HMG20A, RYK, PSME3, KLHL14, RNF141, CHAMP1, KLF4, SEMA4C, APOA2, ATP2B2, RBMS3, GATA6, UBLCP1, PDE4A, PCDHB15, EXOSC2, EOLA1, STRN, ATF7, FNDC4, DDX31, SLC6A9, TAB2, CHSY3, KDM3B, USF3, QTRT2, SNAP91, REG3G, SDHC, DNAH14, DCSTAMP, ABCA13, IRS2, GJC1, DSEL, ARF4, PLP2, CCDC43, CKAP4, ZC3H4, LRRC59, WASF3, ZNF275, ITGA4, SLC71A2, ARID4A, ZNF395, IRS1, CLASP2, PRR18, ARID2, CNNM4, PRKCB, CADM3, FCHO2, CTSB, CCL16, ZNF609, BCCIP, C5orf22, SP1, GLI3, GATA5, NF2, MAFG, UBQLN4, ZNF425, SLC25A16, GALNT3, PIK3R3, ZDHHC9, EPHA3, IMPG1, B3GLCT, RAB11FIP5, PRDM6, UBXN2B, GKAP1, PPP4R1, CACNB4, BICDL2, DTYMK, CALM3, XPO7, RB1, PTAR1, VDAC1, HDLBP, SGIP1, DIRAS1, ST8SIA5, CLEC4M, LOXL2, SHOC1, MMAA, GGA2, FAM131B, RELA, OSBPL11, HERPUD2, GABRA6, IDE, PDE4D, BLOC1S4, CYLC1, GAL3ST3, ZBTB22, KIF16B, AMOT
Column: 12885_2023_10593_MOESM2_ESM.xlsx-Sheet1-Unnamed_1
Caption: selecting the intersection, there were a total of 60 genes (Fig. 4a) (Supplementary Table **2**)  Additional file 2: Supplementary Table 2. Prediction of target genes for miR-7-5p by targetscan, miRDB and starbase bioinformatics website

Genes (255): HDLBP, CALU, ZNF212, CHAMP1, EED, SLC35A5, PITPNA, HIP1, SSX2IP, SLC22A23, CTSB, FBXL14, LIMD1, NOTCH3, PARD6B, ITPKC, OST4, UBE2D3, HBP1, LIF, PAK2, PAX6, IRS2, CCDC43, ARID2, SGK1, SPTY2D1, CTDSPL, CKAP4, NUDT8, KMT5A, RNF141, RAF1, IRS1, CNN3, VDAC1, NUDCD3, ADGRL2, KLF4, PKP2, SEMA6D, RSBN1, PDE4B, ZBTB22, PPFIA3, STIM2, KPNA1, RAB11FIP4, DPYSL2, STX5, PLEC, ITCH, ZBTB38, ZC3H4, SOCS2, PHACTR4, CAMK2D, SLIT1, GATA6, TNRC6A, PHAF1, FXR1, RAB5IF, SLC44A2, GSPT1, CYTH3, ZNF395, RPS6KB1, SORT1, CLIP3, EIF4E, PSME3, NLGN2, GOSR1, FAM53C, ATG4A, IGSF8, MIER2, UBLCP1, U2SURP, UHMK1, ATXN7, PAN2, GLI3, PIK3R3, PRXL2A, STAU2, RNF20, BICRA, CLASP2, TMED9, CHSY3, SLC25A15, CRY2, INSIG2, ARL6IP1, SATB1, WAPL, MAPKAP1, ANKRD12, SEMA4C, IDE, OXR1, TAB2, ASXL1, BACE1, NR2C1, KBTBD2, CRLS1, MED13L, IPO7, ABCC1, MAP3K9, KCNJ2, AMBRA1, MBD2, NDFIP2, PLAG1, RBMS3, EHD1, SERTAD3, C6orf62, LEMD3, SPATA2, UBQLN4, ZNF609, WDR47, FBXL7, GJC1, PYURF, PARP1, TCERG1, TCF4, BASP1, WASF3, PATL1, SKP1, SMG1, PBX3, LPP, SP1, WIPF2, PSEN1, TRMT13, STRN3, WDR82, ADGRA2, LRRC1, TLNRD1, KCNAB2, SERP1, RNF144A, FOXN3, MOB1B, CAND1, CCNT2, ZNF148, G3BP2, EXOSC2, CCT4, COL2A1, STOX2, BLOC1S4, OSBPL5, TADA2B, RB1, VMA21, SLC6A9, TRIM33, UBE2G1, GALNT3, PHF21A, EGFR, FBXO28, SNCA, KIF1B, XPO7, FAM168B, PLCB1, SLC25A16, NREP, COL1A2, AGPS, RIPPLY3, SMARCD1, GREM1, GABBR1, CNOT8, UBXN2B, POLE4, PURB, ARID4A, SMNDC1, COXFA4, CAPZA1, ELOVL7, OGT, TCF12, KDM3B, TFRC, RBMS1, DDIT4, DYRK1A, ADCY9, MIS12, VPS4A, ALG9, PDE4A, PFN2, CGGBP1, PICALM, RCC2, IPO11, BCCIP, PPP4R1, RYK, ARIH1, PLP2, GPBP1, KIF16B, SUSD6, YOD1, SRRM3, LUC7L2, MEGF9, PPIF, BRCA1, RELB, EMSY, OSBPL11, VPS26A, SLC38A2, FNDC4, LRRC59, PDE4D, NR1H2, STIMATE, TAF1, ILF3, RAB11FIP5, PIGY, HERPUD2, FLRT2, PDXDC1, EEF1AKMT3, CNPPD1, ARF4, RRAS2, FAM120A, PIM1, C5orf22, MKNK1, JADE1, LRRC8B, IDS
Column: 12885_2023_10593_MOESM2_ESM.xlsx-Sheet1-Unnamed_3

Genes (193): PFN2, PAX6, CACNB4, HCN1, SERP1, SUSD6, SLC4A4, IARS1, CKAP4, VDAC1, FAM131B, C5orf22, RYK, MIS12, KLF4, IKBKE, CHAMP1, GAL3ST3, VPS26A, FRMD4B, RELB, ITPKC, RAB11FIP4, ANKRD12, KIF16B, CERT1, SHOC1, NOTCH3, CAPZA1, STX5, LPP, TMED9, FMC1-LUC7L2, WIPF2, ZNF395, EXOSC2, COXFA4, NIPAL3, DPYSL2, CTSB, CALN1, PTAR1, ANKFY1, GREM1, RNF141, GLI3, POLE4, SLC6A9, SRRM3, LIF, FXN, GPR61, TMEM178B, RNF20, FBXL14, C1orf21, EIF4E, IRS2, CAMK2D, TGIF2-RAB5IF, FAM53C, PKP2, GABRA1, LEMD3, KDM3B, PBX3, NDFIP2, LRRC8B, MIER2, PDE4D, UBQLN4, RBMS3, HS3ST5, CUL5, SKP1, PPP4R1, MAFG, MOB1B, CCNT2, SLC35A5, FLRT2, RAF1, FNDC4, PRMT2, SLC38A4, RCC2, PDE4B, MEGF9, UBXN2B, PIM1, ACRV1, HERPUD2, UBLCP1, CNOT8, POGK, EED, GJC1, IGLON5, CDKL1, NREP, LRRC59, ARID4A, STRN3, SERTAD3, MKNK1, CYTH3, RAB5IF, ZC3H4, CADM3, ZBTB22, IFT56, TFRC, GOLGB1, BLOC1S4, IDE, CNPPD1, PSEN1, ZNF75A, GALNT3, SNCA, LIMD1, NFATC2, RGS7BP, RPS6KB1, EGFR, OSBPL5, TCF12, PARP1, ZNF609, KSR1, DDIT4, ESRRG, SP1, PDXDC1, TRMT13, BICRA, HMG20A, U2SURP, RBFOX3, SLC16A7, IGSF8, CNN3, CTDSPL2, KMT5A, PRKCB, ACTC1, CACNG7, PAN2, GGT7, VMA21, WDR47, NR1H2, KCNJ2, RNF144A, C1orf226, NECAB1, PIGH, SMARCD1, EIF4EBP2, ADAM11, STIMATE, RBMS1, IRS1, WASF3, SLC25A15, OST4, RSBN1, FBXL7, PLP2, IDS, CLASP2, DACH1, IMP4, LUC7L2, ATP2B2, CCL16, GRP, COL2A1, SMYD5, CCDC43, TAB2, CHSY3, SLIT1, TLNRD1, SHANK2, HPCAL4, PCGF5, ATG4A, SS18L2, CCT4, LRRC1, PPIF, NXT2
Column: 12885_2023_10593_MOESM2_ESM.xlsx-Sheet1-Unnamed_5

Genes (60): RBMS3, HERPUD2, WASF3, IDE, UBQLN4, CTSB, TRMT13, ZBTB22, WDR47, KIF16B, TCF12, RSBN1, SLC6A9, NREP, CNN3, UBXN2B, ZC3H4, CNPPD1, SNCA, UBLCP1, RYK, RNF141, IDS, KLF4, IRS2, POLE4, BLOC1S4, PLP2, CHAMP1, VPS26A, ZNF609, GALNT3, GJC1, LRRC1, VDAC1, ARID4A, MEGF9, LRRC59, CCDC43, PFN2, SP1, EGFR, CLASP2, SMARCD1, RAF1, GLI3, ZNF395, TMED9, PAN2, EXOSC2, TAB2, KDM3B, CKAP4, C5orf22, PPP4R1, FNDC4, IRS1, PARP1, CHSY3, PDE4D
Column: 12885_2023_10593_MOESM2_ESM.xlsx-Sheet1-Unnamed_6

Paper: PMC9906921
